Paper: PMC6639414
Source: Rummagene, which extracts columns of genes from supplementary tables. Genes are given as human symbols even where the study used another organism, and not in the table's order.

Column: 41467_2019_11116_MOESM4_ESM.xlsx-Fig_4b-d-Figure_4b-d; 41467_2019_11116_MOESM4_ESM.xlsx-Fig_5a-Figure_5a
Caption: (indicated by vertical red bar). b Distribution of expression-sensitivity across 32 genes, of which **1**  Source Data
Genes (20): FAS, SEC61A1, MLC1, PSMC1, SUPT4H1, VSX2, POLR2L, POLR1C, POLR2E, HIRA, MSC, SEC63, VPS4B, ENO1, TIMM23, TOMM40, POLR2B, TOP1, UGP2, ADH5
